Source: Rummagene, which extracts columns of genes from supplementary tables. Genes are given as human symbols even where the study used another organism, and not in the table's order.

Genes (23): ACTA2, CCN2, COL1A1, COL1A2, IL12A, IL17B, IL1A, IL1B, IL24, IL32, IL38, IL6, LIF, MMP1, MMP11, MMP15, MMP19, MMP2, MMP24, MMP3, MMP9, PDGFA, TGFB1
Column: pone.0221940.s011.xlsx-HCF_6h-GeneSymbol
Caption: Original data (data shown in Fig 1).(XLSX)  Click here for additional data file

Genes (24): ACTA2, CCN2, COL1A1, COL1A2, IL12A, IL17B, IL1A, IL1B, IL24, IL32, IL33R, IL38, IL6, LIF, MMP1, MMP11, MMP15, MMP19, MMP2, MMP24, MMP3, MMP9, PDGFA, TGFB1
Column: pone.0221940.s011.xlsx-HCF_24h-GeneSymbol
Caption: Original data (data shown in Fig 1).(XLSX)  Click here for additional data file

Genes (23): ACTA2, CCN2, COL1A1, COL1A2, IL16, IL1B, IL32, IL33, IL37, IL4, IL6, IL7, LIF, MMP1, MMP11, MMP2, MMP27, MMP3, MMP9, PDGFA, TGFB1, TGFB2, TGFB3
Column: pone.0221940.s011.xlsx-NHDF_6h-GeneSymbol
Caption: Original data (data shown in Fig 1).(XLSX)  Click here for additional data file

Genes (28): ACTA2, CCN2, COL1A1, COL1A2, IL16, IL1B, IL24, IL32, IL33, IL34, IL37, IL4, IL6, IL7, LIF, MMP1, MMP10, MMP11, MMP12, MMP14, MMP15, MMP19, MMP2, MMP9, PDGFA, TGFB1, TGFB2, TGFB3
Column: pone.0221940.s011.xlsx-NHDF_24h-GeneSymbol
Caption: Original data (data shown in Fig 1).(XLSX)  Click here for additional data file

Paper: PMC6742217
